Paper: PMC8278670
Gene lists read by software from the paper's tables and supplementary files (Rummagene). Names were converted to human gene symbols, whatever the organism studied; row order is not kept.

Column: 12967_2021_2967_MOESM10_ESM.xlsx-Sheet1-Unnamed_2; 12967_2021_2967_MOESM10_ESM.xlsx-Sheet1-Unnamed_3
Caption: oxidative phosphorylation, ribosome, ‘systemic lupus erythematosus pathway’ and metabolic pathways (Fig. 3C; Additional file **10**)  Additional file 10: Table S5. The KEGG analysis of differentially expressed genes in the ‘systemic lupus erythematosus pathway’
Genes (14): CD80, CD86, FCGR3A, H2AC25, H2AC6, H2BC12, H2BC18, H2BC21, H2BC5, H3-3B, H3C10, IL10, SSB, TRIM21

Column: 12967_2021_2967_MOESM9_ESM.xls-Table_S4-Supplementary_Table_4_Differentially_expressed_genes_between_transfection_of_tRF-3009_and_NC_groups
Caption: We used next generation sequencing to explore the molecular function of tRF-300**9**  Additional file 9: Table S4. Differentially expressed genes between transfection of tRF-3009 and NC groups
Genes (1477): A2M, ABAT, ABCA1, ABCA2, ABCA3, ABCB5, ABCC3, ABCC4, ABCD1, ABCD2, ABCG1, ABHD14B, ABHD2, ABI1, ABTB2, ACAA2, ACBD7, ACO1, ACOD1, ACOT9, ACOX1, ACP2, ACP6, ACSL1, ACTA2, ACTB, ACTG1, ADAM15, ADAMDEC1, ADAMTS10, ADAMTS14, ADAMTSL2, ADAP2, ADAR, ADARB1, ADARB2, ADAT2, ADCY4, ADGRD1, ADGRG1, ADISSP, ADK, ADM, ADPGK, ADPRH, ADPRS, ADRA2B, ADTRP, AEN, AFAP1, AFF1, AFF2, AFF3, AGAP1, AGRN, AHDC1, AHNAK, AIDA, AIF1L, AIFM2, AIM2, AKR7A2, AKT1S1, ALDH1A2, ALDH5A1, ALKBH7, AMBRA1, AMOTL2, AMPD2, ANAPC15, ANKFY1, ANKH, ANKRD1, ANKRD13B, ANKRD22, ANKRD29, ANO8, ANXA4, AP5B1, APBA2, APBB1, APOBEC3A, APOBEC3A_B, APOBEC3B, APOL1, APOL6, ARAP3, ARHGAP4, ARHGDIB, ARHGEF11, ARHGEF28, ARHGEF3, ARL5B, ARL6IP5, ARL8A, ARMCX1, ARNT2, ARRDC3, ARRDC4, ARSG, ASAP2, ASCL2, ASPHD1, ATF3, ATF5, ATG16L2, ATOX1, ATP10A, ATP10D, ATP13A2, ATP13A3, ATP5MC1, ATP5MC3, ATP5ME, ATP5PB, ATP6AP2, ATP6V0E2, ATP6V1H, ATXN1, AXL, AZI2, B3GNT2, B3GNT7, B3GNT8, B4GALT5, B4GAT1, BACC1, BAG1, BAHCC1, BAIAP2L1, BARD1, BASP1, BATF, BATF2, BAX, BAZ1A, BBC3, BCAR3, BCL2L13, BCL2L14, BHLHE40, BLNK, BLOC1S2, BLOC1S3, BLVRA, BLZF1, BMPR2, BOLA3, BPGM, BRCA2, BRI3BP, BST2, BTG3, BTLA, BYSL, C12orf57, C12orf75, C17orf67, C19orf38, C19orf84, C1GALT1, C21orf58, C2orf66, C2orf92, C3AR1, C3orf18, C3orf38, C4orf33, C5AR1, C6orf62, C9orf72, CA11, CA2, CABP4, CACNA1A, CALD1, CALHM5, CALHM6, CAMK1G, CAMK2D, CAPN3, CARD6, CARMIL3, CARNS1, CASKIN2, CASP1, CASP10, CASP3, CASP4, CASP5, CASS4, CASTOR1, CASTOR2, CAT, CBR1, CBX5, CBX7, CCDC102A, CCDC146, CCDC57, CCDC77, CCDC88B, CCL1, CCL17, CCL2, CCL20, CCL22, CCL24, CCL7, CCL8, CCNA1, CCR1, CCR10, CCR2, CCR5, CCRL2, CD101, CD164, CD1B, CD1C, CD1E, CD207, CD226, CD27, CD274, CD2AP, CD300E, CD300LB, CD38, CD52, CD80, CD83, CD86, CD93, CDA, CDC42BPG, CDC42EP1, CDC42EP2, CDHR3, CDK18, CDK6, CDKL1, CDKN1A, CDON, CEACAM8, CEBPD, CELSR1, CELSR2, CEMIP, CEP15, CEP78, CERK, CERS4, CFAP44, CFAP91, CGAS, CHADL, CHD3, CHDH, CHI3L2, CHMP5, CHMP7, CHPT1, CHRNB1, CHST12, CHST7, CIMAP1B, CIRSR, CISH, CKLF, CKLF-CMTM1, CLCN7, CLDN23, CLEC12B, CLEC2B, CLEC4C, CLEC4G, CLEC5A, CLIC5, CLMP, CMC2, CMKLR1, CMPK1, CMPK2, CMTM1, CMTR1, CNKSR2, CNP, COL24A1, COL4A2, COL6A1, COL6A3, CORO2A, COX4I1, CPEB2, CPEB3, CPNE5, CPNE6, CR1, CR1L, CRABP2, CRACDL, CREBRF, CREG1, CRELD2, CRYL1, CSF1, CSF2, CSF2RB, CSPG4, CSRNP1, CSTA, CTDSPL, CTNNBL1, CTNND2, CTSC, CTSF, CTSL, CTSW, CUBN, CXCL10, CXCL11, CXCL12, CXCL13, CYB561A3, CYP2J2, CYP4F22, CYREN, CYRIA, CYTL1, DACT1, DAPP1, DBF4B, DBH, DCHS1, DCK, DCTN4, DDB2, DDIT3, DDIT4, DDO, DDX60, DDX60L, DEFB1, DENND11, DGKD, DGLUCY, DHRS3, DHRS4L2, DHX58, DISC1, DLC1, DMTN, DMXL1, DMXL2, DNAAF1, DNAH12, DNAJA1, DNAJC18, DNAJC3, DNM1, DNMT3A, DNPH1, DOCK3, DOP1A, DPP4, DPYD, DPYSL4, DRAM1, DRAP1, DSE, DTX1, DTX3L, DUSP10, DUSP5, DUSP6, DUSP7, DYNLT1, DYSF, EBF4, ECE1, ECH1, EDAR, EEF1A1, EEF1G, EEF2, EEF2K, EEIG2, EFCAB8, EFEMP2, EGLN3, EGR1, EGR3, EHD3, EHD4, EIF2AK2, EIF2D, EIF3F, EIF3L, EIF4B, EIF4G3, ELAPOR1, ELF1, ELK3, ELOVL3, EML2, EML5, ENDOD1, ENO2, ENO3, ENPP2, ENTPD1, EPDR1, EPHA1, EPHA2, EPHB2, EPS8L1, EPSTI1, ERCC2, EREG, ERICH3, ERP44, ESPN, ESRP2, ESYT1, ETS2, ETV7, EVA1B, EXOC3L1, F13A1, F3, FABP3, FABP4, FAHD2B, FAM131B, FAM168B, FAM216A, FAM234B, FAM89B, FAP, FAR2, FBLN7, FBP1, FBXO39, FBXO6, FCER2, FCGR3A, FDXR, FFAR2, FGD2, FGFR1, FGFRL1, FHL1, FHOD1, FILIP1L, FITM2, FKBP15, FKBP2, FLNA, FLRT2, FLT1, FLT3LG, FLT4, FMNL2, FMNL3, FMR1, FNDC3B, FNIP2, FOCAD, FOSL1, FPR1, FPR3, FRMD3, FRY, FURIN, FUT4, FXN, FZD1, FZD2, FZD5, GABARAPL1, GAL, GALNT1, GAMT, GAREM1, GBP1, GCH1, GCNT1, GCNT2, GDF11, GFI1, GGTA1, GIMAP1-GIMAP5, GIMAP4, GIMAP5, GIMAP6, GIMAP7, GIMAP8, GIPC3, GJA3, GJA4, GK5, GLB1L3, GLIPR1, GLT1D1, GLTP, GLUL, GMPR, GNG8, GOLGA6L9, GOLGA8A, GOLM1, GORASP1, GPAT3, GPATCH11, GPATCH3, GPBP1, GPD2, GPI, GPR137, GPR146, GPR155, GPR68, GPT2, GPX3, GRIN1, GRIN2D, GRIN3A, GRINA, GSN, GSTM2, GTF2B, GTPBP1, GTPBP2, GUCY1A1, GYPC, GZMA, GZMB, H1-0, H2AC25, H2AC6, H2BC12, H2BC18, H2BC21, H2BC5, H3-3B, H3C10, HAAO, HACD2, HADHA, HAGHL, HAVCR2, HDAC7, HDX, HEBP1, HELZ2, HEMK1, HEMK2, HERC5, HERC6, HERPUD2, HES4, HESX1, HIC1, HILPDA, HINT1, HIPK2, HIRA, HK2, HLA-A, HLF, HLX, HOPX, HPGD, HPSE, HRH1, HRH2, HS1BP3, HSH2D, HSPB7, HSPG2, IDO1, IDO2, IFFO2, IFI16, IFI27, IFI35, IFI44, IFI44L, IFI6, IFIH1, IFIT1, IFIT1B, IFIT2, IFIT3, IFIT5, IFITM1, IFITM10, IFITM2, IFITM3, IFNB1, IFT172, IFT38, IGF1R, IGF2BP2, IGF2BP3, IGFBP4, IGFBP6, IGSF11, IKZF4, IL10, IL13, IL15, IL15RA, IL16, IL17RB, IL18R1, IL1A, IL1R2, IL23A, IL26, IL27, IL27RA, IL36RN, IL4I1, IL4R, IL5, INAFM1, INHBA, INPP4B, INPP5E, INSR, INTS12, IPCEF1, IPO5, IRF2, IRF5, IRF7, IRF8, IRF9, IRS1, ISG15, ISG20, ISYNA1, ITGAE, ITGAM, ITIH4, IZUMO4, JADE3, JAK2, JAML, JSRP1, JUP, KANK3, KCNA6, KCNAB3, KCNH4, KCNJ1, KCNJ10, KCP, KCTD14, KCTD15, KDM6B, KHK, KIAA0040, KIAA1958, KITLG, KLC2, KLF5, KLF6, KLHDC7B, KLHL33, KLRB1, KPTN, KREMEN1, KRT10, KRT79, LAG3, LAMA3, LAMP3, LAMP5, LAP3, LAPTM4A, LAPTM4B, LARP1B, LATS2, LCP1, LDAF1, LDHD, LDLR, LDLRAD4, LETM2, LFNG, LGALS1, LGALS2, LGALS3BP, LGALS9, LGALS9C, LGMN, LHFPL2, LIME1, LMAN1, LMLN, LMNB1, LMNB2, LMTK3, LOC102724428, LOC107987269, LOXHD1, LPL, LRIG1, LRP4, LRRC3, LRRC32, LRRC4, LRRN1, LSM4, LSS, LTA, LTA4H, LY6E, LY6K, LYN, LYPLA1, LYRM7, LZTS1, MAFB, MAGED1, MAL, MANBAL, MAP3K7CL, MAP4K1, MARCHF1, MARCKS, MASTL, MATK, MCEMP1, MCL1, MCOLN2, MDK, MDM2, MED25, MEFV, MEGF8, MEP1A, MERTK, MFHAS1, MGAT1, MICAL2, MID2, MIEF2, MLKL, MLPH, MLXIPL, MMD, MMP1, MMP12, MMP14, MMP17, MMP7, MMRN2, MNDA, MORC3, MOV10, MRC2, MREG, MRPL44, MRPL48, MRPS15, MRPS18C, MRPS34, MS4A14, MS4A4A, MS4A6E, MSR1, MST1R, MT-ATP6, MT-ATP8, MT-CO1, MT-CO2, MT-CO3, MT-CYB, MT-ND1, MT-ND2, MT-ND3, MT-ND4, MT-ND4L, MT-ND5, MT-ND6, MT2A, MUC1, MVB12B, MX1, MX2, MXD1, MXD4, MYD88, MYH9, MYL12A, MYO10, MYO1D, MZB1, MZT2B, N4BP1, N4BP3, NADK, NAGK, NAMPT, NAPA, NBN, NCF1, NCF4, NCOA7, NCS1, NDFIP2, NDP, NDRG3, NDUFB6, NECAB3, NECTIN2, NEFL, NEK3, NEK6, NELL2, NEURL3, NEXN, NFE2L2, NFIL3, NHS, NIBAN2, NINJ1, NINJ2, NLGN2, NME1, NMI, NMUR1, NOD1, NOG, NOL3, NOP53, NOXA1, NPC1, NR1H3, NRBF2, NRCAM, NREP, NRGN, NSMCE1, NSUN7, NT5C3A, NT5DC2, NTRK2, NUB1, NUDT8, NUP210, NUPR1, OAS1, OAS2, OAS3, OASL, OCSTAMP, ODF2L, OGFR, OLFM2, OLFML2B, OLIG1, OLIG2, OR52N4, OSBPL1A, OSBPL5, OTOF, OXER1, OXNAD1, P2RX4, P2RX5, P2RX7, P2RY14, P2RY6, P3H3, PABPC1, PALM2AKAP2, PANX2, PAOX, PAPSS1, PARP10, PARP11, PARP12, PARP14, PARP8, PARP9, PAX8, PBX4, PCGF5, PCSK5, PCYOX1, PDCD1LG2, PDGFRL, PDZD2, PDZD4, PFDN5, PGAP1, PGLYRP2, PHACTR4, PHF11, PHLDB1, PHLDB2, PHOSPHO1, PI16, PI4K2B, PIDD1, PIEZO2, PIGX, PIK3C2B, PIK3CG, PIK3R3, PILRA, PIWIL4, PKP4, PLA2G2D, PLAA, PLB1, PLCB2, PLD1, PLD4, PLEKHA7, PLEKHF1, PLEKHG2, PLEKHG5, PLEKHH1, PLEKHM2, PLEKHO1, PLK2, PLLP, PLPP1, PLPP3, PLSCR1, PLSCR2, PLXDC1, PLXNA2, PMAIP1, PML, PNPT1, POLR2L, POU2F2, POU5F1B, PPARG, PPFIA3, PPIP5K1, PPM1K, PPM1M, PPP1R14B, PPP1R15A, PPP1R3F, PPP2R2A, PPT1, PRADC1, PRDM16, PRDX2, PRKAR2A, PRKAR2B, PRKCA, PRKCB, PRKCE, PRKD2, PRKDC, PRLR, PRMT1, PROCR, PRR5, PRR7, PRRG1, PRRG4, PRRT2, PRXL2A, PRXL2C, PSD3, PSMA4, PSMG3, PSTPIP1, PTCHD4, PTGER2, PTGFRN, PTGIR, PTP4A1, PTPA, PTPMT1, PTPN7, PTRHD1, QPCT, QPRT, RAB19, RAB20, RAB27B, RAB30, RAB33A, RAB37, RAB39A, RAB8A, RAB9A, RAC2, RACK1, RAD51AP1, RALB, RAP1GAP, RAPGEF2, RARG, RASAL2, RASAL3, RASGEF1B, RASGRP3, RASL11A, RASSF2, RB1, RBCK1, RBM11, RBM43, RFLNB, RGL1, RGL4, RGMB, RGS16, RHBDF2, RHEB, RHEBL1, RHOF, RIGI, RIN2, RIPK1, RIPK2, RIPK3, RND3, RNF114, RNF125, RNF13, RNF135, RNF144A, RNF144B, RNF166, RNF19B, RNF207, RP2, RPL10, RPL10A, RPL11, RPL13, RPL13A, RPL15, RPL17, RPL17-C18orf32, RPL18, RPL18A, RPL19, RPL22, RPL23, RPL26, RPL27, RPL27A, RPL29, RPL3, RPL30, RPL31, RPL32, RPL34, RPL35, RPL35A, RPL37, RPL37A, RPL38, RPL39, RPL4, RPL5, RPL6, RPL7, RPL7A, RPL8, RPLP0, RPLP1, RPLP2, RPS10, RPS10-NUDT3, RPS11, RPS12, RPS13, RPS14, RPS15A, RPS16, RPS17, RPS19, RPS2, RPS20, RPS21, RPS23, RPS25, RPS27, RPS27A, RPS27L, RPS29, RPS3, RPS3A, RPS4X, RPS5, RPS6, RPS6KC1, RPS7, RPS8, RPSA, RRAGC, RRAS2, RRM2B, RSAD2, RTCB, RTEL1, RTN1, RTN4RL1, RTP4, RUBCN, RUFY4, RYR1, S100A11, S100A16, S100A4, S100A5, SAMD1, SAMD10, SAMD4A, SAMD9, SAMD9L, SARDH, SASH1, SAT1, SAV1, SCAMP5, SCARB2, SCIN, SCLT1, SCLY, SCMH1, SCN11A, SCO2, SDC1, SDC2, SDHB, SDS, SDSL, SECTM1, SEL1L3, SELENOM, SELENON, SELENOS, SELL, SEMA4A, SEMA4C, SEMA5A, SEPTIN1, SEPTIN11, SEPTIN4, SEPTIN8, SERF1A, SERHL2, SERPINE1, SERPING1, SERPINH1, SETD7, SETDB2, SETDB2-PHF11, SETX, SFXN2, SGMS2, SGPP2, SH3BGRL3, SH3PXD2A, SH3RF3, SHFL, SHISA5, SHISAL1, SHMT2, SIAH3, SIDT1, SIGIRR, SIGLEC1, SIGLEC10, SIGLEC15, SIRPG, SIT1, SKI, SLAMF7, SLC12A2, SLC14A1, SLC15A4, SLC17A5, SLC18B1, SLC22A17, SLC25A15, SLC25A23, SLC25A28, SLC25A39, SLC25A5, SLC28A3, SLC2A4RG, SLC30A3, SLC31A2, SLC33A2, SLC35D1, SLC35E1, SLC35F6, SLC38A5, SLC39A10, SLC39A8, SLC3A2, SLC52A1, SLC67A1, SLC6A8, SLC7A7, SLC9A7, SLCO4C1, SLFN12, SLFN12L, SLFN13, SLFN5, SMCHD1, SMCR8, SMIM10L2A, SMIM29, SMPD2, SMPD3, SNAI3, SNX10, SOBP, SOCS5, SOCS7, SORT1, SP100, SP110, SP140, SPARC, SPART, SPATS2L, SPECC1, SPHK1, SPINT2, SPN, SPOCD1, SPRY2, SPSB1, SPTLC2, SQOR, SRC, SRD5A1, SRD5A3, SRGAP1, SRGAP2, SRGAP2B, SRGAP2C, SSB, SSTR2, SSTR3, ST3GAL5, ST6GALNAC2, ST8SIA1, STAC, STAC3, STARD10, STAT2, STEAP4, STIMATE, STIMATE-MUSTN1, STING1, STK3, STK39, STOM, STOML1, STX11, STX12, STX1A, STX3, STX7, STXBP1, SUCNR1, SUMF1, SUSD1, SWT1, SYNGR2, SYTL1, SYTL3, TACSTD2, TAGAP, TAMALIN, TANK, TASL, TBC1D10C, TBC1D16, TBC1D2, TBCD, TBK1, TCEAL9, TCF4, TCL1A, TCN2, TDRD7, TEC, TENT5A, TFEC, TFPI2, TGIF1, TGM1, THEMIS2, TICAM2, TIE1, TIPARP, TIPE1, TJP2, TLCD3A, TLE2, TLE4, TLN2, TLR2, TLR3, TM6SF1, TMA7, TMBIM1, TMC6, TMC8, TMEM106A, TMEM116, TMEM117, TMEM123, TMEM138, TMEM140, TMEM143, TMEM144, TMEM150B, TMEM187, TMEM200A, TMEM255A, TMEM256, TMEM26, TMEM268, TMEM273, TMEM60, TMEM62, TMEM91, TMEM97, TMPRSS13, TMT1B, TNC, TNFAIP6, TNFRSF14, TNFRSF25, TNFRSF4, TNFRSF9, TNFSF10, TNFSF13B, TNFSF15, TNFSF18, TNK2, TOMM40, TOMM7, TOP2B, TOR1B, TPRA1, TPT1, TRABD2A, TRADD, TRAFD1, TRANK1, TRAPPC2B, TREX1, TRIL, TRIM14, TRIM21, TRIM22, TRIM25, TRIM34, TRIM38, TRIM5, TRIM54, TRIM56, TRIM6, TRIM6-TRIM34, TRIM9, TRIP6, TRMT5, TRPM4, TSC22D1, TSC22D3, TSHZ1, TSPAN13, TSPAN18, TSPO, TSPOAP1, TTC16, TTC21A, TTC23, TTC38, TTC39A, TTN, TTYH2, TUBA4A, TUBB2A, TXNDC5, TXNL4B, UBA52, UBASH3A, UBC, UBE2F, UBE2L6, UBE2S, UBQLN2, UBQLNL, UCP2, UGCG, UNC119, UNC5B, UNC5C, UNC93B1, UQCRB, USP15, USP18, USP25, USP35, USP6NL, UTRN, UVRAG, VAMP5, VASH1, VAT1L, VAV3, VENTX, VIPR1, VNN1, VPS25, VPS37C, VPS51, VRK2, VSIG10, VSIG10L, VSIG4, VWA8, WDFY1, WDR54, WDR64, WFS1, WNT10A, XAF1, XCR1, XIRP1, XRN1, XXYLT1, XYLB, YEATS2, ZBP1, ZBTB7C, ZC3H12C, ZC3HAV1L, ZCCHC2, ZFYVE26, ZHX3, ZMYND12, ZMYND19, ZNF107, ZNF112, ZNF205, ZNF248, ZNF267, ZNF273, ZNF350, ZNF438, ZNF541, ZNF618, ZNF620, ZNF622, ZNF804A, ZNF827, ZNFX1, ZNRF2, ZSCAN9, ZSWIM5

Column: 12967_2021_2967_MOESM12_ESM.xlsx-Sheet1-Supplementary_Table_7_Predicted_target_promoter_regions_of_tRF-3009
Caption: lack of intersection between predicted target genes and transcriptome data (Additional files 9, 11, **12**)  Additional file 12: Table S7. Predicted target promoter regions of tRF-3009
Genes (1700): ABCA2, ABCA9, ABCB5, ABCB6, ABCG4, ABCG5, ABHD1, ABHD14A-ACY1, ABHD16B, ABI1, ABTB2, ABTB3, ACADVL, ACAP1, ACAP3, ACKR1, ACLY, ACOT13, ACOT8, ACOX2, ACR, ACSS1, ACTN3, ACTR1A, ACTR3B, ACYP1, ACYP2, ADAM11, ADAM15, ADAM30, ADAM8, ADAMTS1, ADAMTS3, ADAMTS4, ADAMTS7, ADAMTSL4, ADCK2, ADCY1, ADCY4, ADGRB2, ADGRG1, ADK, ADNP, ADORA2A, ADORA2B, ADRA2C, AFG2A, AGPAT3, AGT, AHCY, AHSA1, AIRIM, AJAP1, AK4, AKAP14, ALCAM, ALDH3A2, ALG10B, ALG12, ALKAL2, ALKBH5, ALOXE3, ALPI, ALX4, AMDHD2, AMH, AMIGO1, AMMECR1, AMOT, AMY1A, AMY1B, AMY1C, AMY2A, ANAPC11, ANAPC13, ANGEL1, ANKMY1, ANKRD1, ANKRD13C, ANKRD18A, ANKRD26, ANKRD34A, ANKRD34C, ANKRD39, ANKRD65, ANKS1B, ANO5, ANO7, ANP32B, ANTXR2, ANXA9, AP3M2, APBB3, APLP1, APOA1, APOC2, APPBP2, AQP1, AQP12A, AQP12B, AQP2, ARC, ARFGAP2, ARFGEF1, ARFIP2, ARG2, ARHGAP15, ARHGAP22, ARHGAP39, ARHGAP4, ARHGAP42, ARHGAP45, ARHGDIA, ARHGEF17, ARHGEF25, ARHGEF33, ARHGEF40, ARL4D, ARL6IP6, ARMC12, ARMC6, ARPIN-AP3S2, ARSA, ART1, ART3, ASAP3, ASB11, ASB16, ASCL1, ASGR2, ASIC3, ASIC4, ASL, ASTN2, ATAD3B, ATE1, ATG3, ATOH1, ATOH8, ATP10A, ATP1B2, ATP2C2, ATP5MC1, ATP5MC2, ATP5PB, ATP7B, ATPSCKMT, ATXN7L2, ATXN7L3, AUP1, B3GNT9, BACC1, BAHCC1, BANK1, BAX, BBS2, BCAR1, BCAS2, BCL2L1, BEGAIN, BEND2, BEST2, BET1L, BEX5, BFSP2, BHLHE41, BIRC7, BMP2, BMP2K, BMP7, BNIP1, BOLA2, BOLA2B, BORCS8, BPIFA1, BPIFB2, BPTF, BRINP1, BRWD3, BTBD17, BTBD18, BTF3, BTG1, C16orf82, C19orf25, C19orf73, C1QL3, C1QTNF12, C1QTNF8, C1orf162, C1orf210, C1orf35, C1orf50, C2CD4C, C6orf52, C6orf58, C8A, C8orf58, C8orf76, C9orf50, CA6, CA9, CABP1, CABP4, CABP7, CACHD1, CACNA1G, CACNA1S, CACNG4, CACNG5, CACNG6, CALCA, CALCB, CALR, CAMK1, CAMK1D, CAPN8, CAPNS2, CAPZA1, CARF, CARMIL1, CASKIN1, CASP14, CAV1, CBFA2T3, CBL, CBLN1, CBS, CBX4, CBX8, CC2D1B, CCDC121, CCDC149, CCDC154, CCDC47, CCDC50, CCDC69, CCDC77, CCDC81, CCDC87, CCDC9, CCL21, CCL22, CCL25, CCL27, CCN1, CCN5, CCNB1, CCND1, CD101, CD24, CD33, CD34, CD63, CD79A, CD9, CDC14A, CDC20B, CDC34, CDCP2, CDH22, CDH3, CDH6, CDHR2, CDK1, CDK19, CDK5R2, CDK5RAP3, CDKN1B, CDKN2C, CEBPE, CEL, CELA3A, CELA3B, CELF3, CELSR3, CENPH, CEP170B, CEP78, CEP89, CES2, CES4A, CFAP144, CFAP65, CFAP97D1, CGB1, CGB2, CGB5, CGB8, CHCHD6, CHCHD7, CHMP2A, CHMP7, CHPF, CHRDL2, CHRNA4, CHRND, CHST1, CHST2, CHST6, CHTF18, CIAO2B, CIART, CIDEA, CIMAP3, CINP, CITED4, CLASP2, CLDND1, CLEC11A, CLEC12A, CLEC20A, CLIC2, CLIC4, CLMB, CLVS2, CMTM1, CNDP2, CNFN, CNN2, CNOT12, CNP, COG2, COG7, COL11A1, COL20A1, COL5A3, COL6A2, COL9A2, COMMD10, COPS9, COQ2, COQ9, CORO1A, COX6B2, COXFA4L2, CPAMD8, CPLX3, CPSF4, CRB2, CREB3, CREB3L4, CREG1, CRIP1, CRLF1, CRLF2, CRTC1, CRTC2, CRYAB, CRYL1, CSF3, CSGALNACT1, CSK, CSNK1E, CSNK1G2, CSRNP1, CST1, CST2, CST3, CST4, CST5, CTBP1, CTBP2, CTNNB1, CTRB1, CUL3, CXCR2, CYB5R1, CYB5R2, CYBA, CYCS, CYP27A1, CYP2W1, CYS1, DACT1, DACT2, DAGLB, DAPK3, DAZL, DBH, DBN1, DBNDD2, DBX2, DCAF1, DCAF12L1, DCAF15, DCX, DDIT4, DEDD2, DEFB124, DENND10, DEPDC4, DEPTOR, DGKE, DGKH, DGKZ, DGLUCY, DHRS2, DICER1, DKK3, DKKL1, DLC1, DLG1, DLG4, DLK2, DLL4, DLX6, DMBX1, DMRT2, DMRT3, DNAJA1, DNAJB8, DNAJC30, DNAJC4, DNAJC5G, DNMT3B, DNPEP, DOCK10, DOT1L, DPP3, DPP7, DPY19L4, DPYD, DPYSL5, DRC7, DSP, DTHD1, DTX1, DUS1L, DUSP22, DUSP26, DUSP3, DYNLL2, DYRK4, EBAG9, ECEL1, ECHDC3, EDIL3, EDN1, EDN3, EEF1A2, EFCAB12, EFCAB14, EFCC1, EFR3B, EIF2A, EIF2B1, EIF3L, EIF4G1, EIF5, EIF5A2, EIPR1, ELAVL1, ELF1, ELK3, ELMO3, ELP3, EMB, EMC6, EMID1, ENHO, ENO3, ENPP1, ENTPD2, ENTPD3, ENTPD8, EP300, EPB41L1, EPB41L3, EPHA10, EPHA3, EPHA7, EPHB1, EPHB3, EPHX1, EPPK1, EPS8L3, ERBB2, ERCC1, ERLIN1, ESF1, ESRP1, EVA1B, EVPLL, EVX2, EXOC3L4, EXOG, EXOSC3, EZR, F13A1, F13B, F2RL3, F5, F7, FADS2, FADS3, FADS6, FAH, FAIM2, FAM124A, FAM174C, FAM186A, FAM20B, FAM217B, FAM3A, FAM50A, FAM76B, FAM89A, FAM9A, FAT4, FBLN2, FBN1, FBN3, FBRS, FBXO44, FBXO48, FBXO5, FCAMR, FDXACB1, FER1L5, FEV, FEZF1, FGD6, FGFR4, FGFRL1, FICD, FKBP2, FLNB, FLVCR1, FMC1-LUC7L2, FMR1, FMR1NB, FN3KRP, FNBP1L, FOLR2, FOXE1, FOXL1, FOXS1, FPR1, FRMD1, FRMD7, FRRS1L, FSCN2, FST, FSTL1, FTH1, FUNDC1, FUT7, FUT8, FUZ, FZD2, GABRA5, GABRG1, GADL1, GAGE12C, GAGE12D, GAGE12E, GAGE12G, GAGE12H, GAGE12I, GAGE12J, GAGE2A, GAGE2C, GAGE2E, GALNTL6, GARIN5B, GATA2, GATA4, GCA, GCAT, GCNA, GCNT1, GCNT2, GDF7, GDNF, GDPD2, GEMIN6, GFOD2, GFRA1, GFRA2, GHDC, GIGYF1, GIPC3, GLI1, GLI4, GLP2R, GLYATL1B, GMFB, GNA14, GNAZ, GNB1L, GNG2, GNG4, GNLY, GOLGA2, GOLGA6L7, GOLT1B, GORASP1, GPATCH1, GPN3, GPR137B, GPR157, GPR162, GPR3, GPRC5B, GPRC5C, GPS1, GPS2, GPX7, GRIN2D, GRIPAP1, GRK5, GRWD1, GSK3B, GSTZ1, GTF2A1L, GTPBP4, GTSF1, GUCA2B, GUK1, GULP1, H1-0, H2AC20, H2AZ2, H2BW2, H3-3A, H3Y1, HAP1, HAS1, HAUS3, HAX1, HBQ1, HCFC1, HCN4, HCST, HDC, HDGF, HECTD1, HECW1, HEG1, HES2, HES4, HHIPL2, HIBADH, HIC2, HNF1A, HNRNPK, HOMEZ, HOXA10, HOXB4, HOXB5, HOXB6, HOXC11, HOXC8, HOXC9, HPCAL1, HPN, HS3ST2, HSD11B2, HSD17B12, HSD17B7, HSD3B7, HSPA13, HSPA2, HTATIP2, HTRA1, HTRA2, ICAM1, ICE2, ID4, IFI30, IFI35, IFIT2, IFIT3, IFITM3, IFNA13, IFNG, IFT57, IGFALS, IGL, IGSF3, IGSF9B, IL12RB1, IL17RA, IL17RC, IL17RE, IL19, IL27, IL2RG, IL4R, ING2, INPP4A, INPP5F, INS, INSIG1, INSYN1, INTS6, INTS6L, IPO13, IQGAP1, IRAG1, IRAK2, IRF1, IRGC, ITGA4, ITGA6, ITGAE, ITGB1BP1, ITM2C, ITPKA, ITPR2, ITPR3, IZUMO1R, JADE2, JAGN1, JAK2, JAML, JARID2, JCAD, JMJD7, JMJD7-PLA2G4B, JMJD8, JPH3, JUNB, KAT6B, KAT7, KAZN, KCNA6, KCNAB3, KCNC2, KCND3, KCNH4, KCNIP2, KCNIP3, KCNJ12, KCNJ18, KCNJ3, KCNJ9, KCNK10, KCNK4, KCNMB4, KCNQ4, KCNT1, KCNT2, KCNV2, KDM4B, KDM6A, KHK, KHSRP, KIF12, KIF15, KIF21B, KIF26A, KIF2B, KIF3A, KIFC2, KLF10, KLF16, KLF6, KLHL12, KLHL13, KLHL14, KLHL21, KLHL23, KLHL26, KLHL4, KLK12, KRI1, KRT14, KRTAP10-1, KRTAP10-10, KRTCAP2, KRTDAP, LAD1, LAG3, LAMTOR1, LARGE2, LARP6, LATS2, LBX1, LCAT, LCE3C, LCN2, LCN9, LGALS13, LGI4, LHFPL6, LHFPL7, LHX3, LIF, LIN28A, LIN7A, LNP1, LOC100996598, LOC101930434, LOC102723728, LOC102723750, LOC102724560, LOC647264, LONP2, LOXHD1, LOXL2, LPAR2, LRBA, LRCOL1, LRFN4, LRIT2, LRP1, LRP11, LRPAP1, LRRC3, LRRC31, LRRC32, LRRC59, LRRC8E, LTB4R2, LTF, LTN1, LYL1, LYLDT1, LYPD1, LYSMD4, LYZL4, MAB21L1, MAB21L3, MAD1L1, MAFG, MAGEA1, MAGEA10, MAGEA12, MAGEA3, MAGEA6, MAGEB1, MAGED2, MAGEE2, MAGEL2, MAGI3, MAGIX, MANBAL, MAP1LC3C, MAP3K1, MAP3K4, MAP4K4, MAPK12, MAPKAPK3, MAPKBP1, MARCHF3, MARCHF5, MATN3, MBD1, MBD3L1, MBD3L2, MBD3L3, MBD3L4, MBD3L5, MBNL1, MCF2, MCIDAS, MCOLN3, MCRIP1, MCRS1, MCTS2, MCUB, MDFI, MDH1, MDH1B, MDN1, MED22, MEF2B, MEGF9, MEMO1, MEN1, MEPCE, METTL13, METTL6, MFNG, MGMT, MGP, MGRN1, MIA3, MICAL2, MICAL3, MICALL1, MICU3, MIDEAS, MIEN1, MIGA2, MILR1, MMD2, MMP14, MMP23B, MMP24OS, MN1, MNT, MOGS, MPO, MPZL1, MRAP2, MRE11, MRFAP1L1, MRGPRD, MRGPRX2, MRI1, MRO, MRPL23, MRPL30, MRPL36, MRPL41, MRTFA, MSLN, MSMP, MSN, MT1G, MT3, MTCH1, MTERF2, MTFR1, MTHFSD, MTMR12, MTNR1A, MTUS1, MTX2, MUC1, MUC12, MUC13, MUS81, MUSK, MVB12B, MXRA7, MYCBP2, MYEF2, MYO1B, MYO1C, MYSM1, MZB1, N4BP1, NAA15, NAA38, NAA60, NACA, NACC2, NAP1L5, NARF, NARS2, NAT14, NCAM1, NCAN, NCAPH2, NCKAP1, NCKAP1L, NDUFB10, NDUFB7, NDUFV1, NECAB3, NECAP1, NEFH, NETO2, NEURL1B, NEUROD2, NFAM1, NFATC3, NFATC4, NGB, NGDN, NGFR, NHEJ1, NHERF4, NHLRC2, NICN1, NID2, NKX3-2, NKX6-2, NLGN2, NME2, NME3, NMUR1, NNMT, NOC2L, NOL12, NOL4L, NOTO, NOX5, NPAS1, NPAS3, NPC1, NPDC1, NPFF, NPFFR1, NPM1, NPR1, NPSR1, NPTX2, NR1H2, NR1H3, NR4A1, NR4A2, NRAP, NRG2, NRN1L, NRP1, NRTN, NRXN2, NSD1, NSMAF, NSMCE4A, NTN5, NTS, NTSR1, NUCKS1, NUDT11, NUDT14, NUP85, NUS1, NUTM2E, NXPH3, NYAP1, NYNRIN, OASL, OBSCN, OCSTAMP, ODAD3, ODAM, OGFOD3, OLFM2, OLFM4, OLIG1, ONECUT3, OPALIN, OPN3, OR10J1, OR10K2, OR13J1, OR1A2, OR1S1, OR2D3, OR5AP2, OR5B21, OR7A10, ORAI3, ORM2, ORMDL1, OSBPL5, OSM, OSTCP2, OTOP2, OTP, OVCA2, OXCT2, P2RX3, P2RY11, P2RY14, P2RY4, P3H4, P4HA2, PACSIN3, PAG1, PAGE1, PAK1IP1, PALM2AKAP2, PAPOLB, PARD3B, PARD6B, PATE4, PAWR, PAX1, PAX2, PAX6, PAX7, PBX1, PCDH18, PCNX3, PCYOX1, PDCL, PDE8B, PDGFA, PDIA2, PDILT, PDK3, PDLIM1, PDPK1, PDS5A, PDZD7, PECR, PELI3, PEPD, PEX5, PFKFB3, PFN1, PGC, PGGHG, PHACTR1, PHACTR3, PHF19, PHF23, PHF5A, PHLDA3, PHOSPHO2-KLHL23, PIAS1, PIGM, PIGS, PIGX, PIK3AP1, PIK3R3, PIN4, PIP, PIP5KL1, PITPNB, PITPNC1, PITPNM1, PITX2, PKDCC, PKHD1L1, PKM, PLA2G2A, PLA2G4D, PLD4, PLEK2, PLEKHG2, PLIN1, PLIN2, PLLP, PLPPR2, PLXNB2, PLXNB3, PLXND1, PMM1, PMP22, PMS2, PNKD, PNKP, PNMA8B, PNMT, PNPLA5, POLE, POLG, POLR1F, POMT1, POU3F4, PPM1K, PPOX, PPP1R13B, PPP1R3G, PPP1R9B, PPP2CA, PPP2R5A, PPP4C, PPY, PRADC1, PRDM15, PRICKLE1, PRKAB2, PRKAR1B, PRKCB, PRKCZ, PRLHR, PRMT2IP, PRMT8, PRMT9, PROCA1, PROKR1, PROSER1, PRPF18, PRPF40B, PRR12, PRR14, PRR35, PRR9, PRRG2, PRRX2, PRSS21, PRSS55, PRUNE1, PSAT1, PSCA, PSD2, PSKH1, PSMC5, PSMD9, PTCHD1, PTGIR, PTGR1, PTMA, PTPRE, PTPRN2, PTPRQ, PTPRR, PUS1, PYCR1, PYCR2, PYGM, PYROXD1, QPCTL, RAB1A, RAB24, RAB26, RAB3GAP2, RAB3IP, RABGGTB, RAC3, RAD1, RAD54L2, RAET1L, RAI14, RAMACL, RAP1GAP, RAP2A, RAPGEF3, RARA, RARG, RARRES2, RASAL2, RASGEF1A, RASL10B, RBBP8NL, RBFOX3, RBM3, RBM34, RBM38, RBMY1A1, RBMY1B, RBMY1D, RBMY1E, RBMY1F, RBMY1J, RBPMS, RBX1, RCC1, RCN2, RECQL5, RELL1, RELT, RER1, REXO1, RFC5, RFNG, RFX1, RFX2, RFX4, RGL3, RGS11, RHBDD1, RHBG, RHOC, RHOQ, RHPN2, RIC8A, RIF1, RIPK4, RIPOR1, RIPOR3, RIT1, RLN3, RNASE4, RNASE8, RNASEH2A, RNF103-CHMP3, RNF113A, RNF121, RNF144A, RNF186, RNF207, RNGTT, ROGDI, ROMO1, RPGRIP1L, RPIA, RPL22L1, RPL32, RPS19, RPS21, RPS24, RPS4X, RPS6, RPS6KA2, RPS6KA4, RPS6KA6, RPS8, RPSA, RPUSD2, RRBP1, RRP12, RRP9, RSKR, RSL1D1, RSL24D1, RSPH9, RSPO2, RTEL1, RTN4, RTN4RL1, RTN4RL2, RXRA, RYBP, S100A12, S100A5, S100A7A, SACK1D, SAMD11, SAMD15, SAP25, SAP30BP, SAPCD2, SART1, SBF1, SBK3, SCAMP4, SCARA3, SCARA5, SCEL, SCGB3A1, SCN3B, SCRN1, SCRT1, SDC1, SEC14L3, SEC14L5, SECTM1, SELENOM, SELPLG, SEMA3B, SEMA3F, SEMA4C, SEMA4D, SEMA4F, SEMA4G, SERP2, SERPINC1, SETD7, SETD9, SEZ6L, SF3B5, SFT2D1, SFTPA1, SFTPA2, SGTA, SH2B1, SH3GL2, SH3PXD2B, SHANK1, SHANK3, SHC1, SHCBP1L, SHD, SHISA3, SHROOM2, SIAH2, SIGLEC8, SIGLEC9, SIM1, SIRT7, SIX1, SIX2, SIX5, SLC10A4, SLC13A5, SLC15A3, SLC15A4, SLC16A14, SLC17A5, SLC20A2, SLC22A23, SLC25A19, SLC25A39, SLC25A53, SLC27A5, SLC2A5, SLC34A3, SLC35E2B, SLC37A1, SLC38A12, SLC38A3, SLC38A7, SLC44A3, SLC4A11, SLC4A7, SLC51A, SLC52A2, SLC66A1, SLC6A15, SLC75A1, SLCO3A1, SLCO5A1, SLCO6A1, SLITRK1, SLK, SMAP2, SMARCA4, SMARCA5, SMARCAL1, SMCO3, SMIM22, SMIM35, SMTN, SMTNL2, SNAP47, SNAPC1, SNAPC3, SNCB, SNRPA, SNX31, SNX33, SNX9, SOCS2, SORBS3, SOX2, SOX21, SPACA5, SPACA5B, SPANXA1, SPANXA2, SPANXB1, SPANXC, SPANXD, SPANXN3, SPATA17, SPATA2L, SPI1, SPINT4, SPIRE2, SPOCK1, SPRED3, SPTY2D1, SQLE, SRARP, SRD5A2, SRL, SRRD, SRSF5, SS18L1, SSBP2, SSC5D, SSR2, ST3GAL2, ST8SIA5, STAB1, STARD7, STAT2, STAT4, STK32B, STOML3, STRN4, STX10, STX6, SULT2B1, SWI5, SYCP2L, SYN2, SYNCRIP, SYNPR, SYPL2, SYT12, SYT15, SYT5, SYT7, SYT8, SYTL1, SYVN1, SZRD1, TAAR9, TACO1, TAF4B, TAF8, TAGLN, TAL2, TAMALIN, TARBP2, TAS1R1, TBATA, TBC1D1, TBC1D10C, TBC1D2, TBC1D28, TBC1D4, TBX21, TCAP, TCEAL1, TCEAL7, TCEAL9, TCF21, TCF25, TCF4, TCHP, TCIRG1, TCOF1, TDRD6, TEKT1, TERF2, TET3, TEX35, TFB2M, TFCP2L1, TGFBR3L, TGM6, THOC3, THOC6, TIE1, TIMM17A, TIMM29, TLN1, TMBIM1, TMC8, TMEM106C, TMEM107, TMEM114, TMEM120A, TMEM143, TMEM164, TMEM176B, TMEM184B, TMEM231, TMEM233, TMEM238, TMEM244, TMEM256, TMEM45B, TMEM52, TMEM63C, TMEM74B, TMEM80, TMOD1, TMOD4, TMPPE, TMPRSS12, TMUB1, TNFAIP2, TNFRSF1A, TNFSF12, TNNI1, TNNT1, TNNT2, TNR, TOB1, TOM1L2, TOP3B, TOPBP1, TOR4A, TOX, TOX3, TP53I11, TP53I13, TP53INP2, TP53RK, TPD52L2, TPK1, TPM2, TPRX1, TRA, TRAF1, TRAF3IP3, TRAK1, TRAPPC1, TREX2, TRHDE, TRIB3, TRIM17, TRIM63, TRIM72, TRIOBP, TRMO, TRMT5, TRNT1, TRPC4AP, TRPM5, TRPV1, TSKU, TSLIG3C, TSPAN14, TSPAN32, TSPAN9, TSPYL2, TTC24, TTLL4, TUBA1C, TUBA4A, TUBA4B, TUBGCP2, TUT7, TVP23A, TYMP, UBA52, UBC, UBE2D1, UBE2E1, UBE2J2, UBE2M, UBE2S, UBTF, UBXN2B, UGT2B4, UHRF1, ULK1, UNC119B, UNC45B, UPF1, UPK1A, UQCRQ, USE1, USF2, USF3, USP24, USP40, USP45, USP48, USP6, UTP3, UVSSA, VASP, VAV1, VAV2, VAX2, VCP, VCX3A, VCX3B, VDAC2, VGLL3, VIL1, VOPP1, VSIG10, VSIG10L, VSTM2L, VWA5A, VWA5B2, VWCE, VWF, WASF1, WASL, WBP2NL, WDR1, WDR24, WDR27, WDR38, WDR83OS, WDR86, WFIKKN1, WNT10A, WRAP53, WRAP73, WWC2, XK, XKR4, XKR8, XPO4, XPO5, XRCC1, YAP1, YBX2, YIPF3, YWHAH, ZBTB11, ZBTB24, ZBTB35, ZBTB47, ZC3H10, ZC3H12C, ZC3H14, ZDHHC1, ZDHHC20, ZFAND2A, ZFAND2B, ZFP69B, ZFPM1, ZFTRAF1, ZFYVE26, ZMAT1, ZMAT3, ZMIZ2, ZMYND15, ZNF124, ZNF132, ZNF135, ZNF175, ZNF189, ZNF197, ZNF2, ZNF275, ZNF354C, ZNF420, ZNF449, ZNF467, ZNF497, ZNF555, ZNF557, ZNF580, ZNF581, ZNF587, ZNF592, ZNF593, ZNF597, ZNF628, ZNF629, ZNF630, ZNF653, ZNF654, ZNF701, ZNF703, ZNF765, ZNF799, ZNRF4, ZPBP, ZYX
